Paper: PMC9217787 (part 3 of 3)
Gene lists read by software from the paper's tables and supplementary files (Rummagene). Names were converted to human gene symbols, whatever the organism studied; row order is not kept.

Column: mmc2.xlsx-Sheet1-com_log2
Caption: Supplementary Table 1. Gene symbols
Genes (429): ABCB7 ACD ACSBG1 ACSS2 ACTB ACTG2 ADAMTS16 ADAMTS6 ADRA1D AIF1L ALDH18A1 AMELY AMPH AMZ1 ANGPTL2 ANKRD22 ANKRD30BL ANKRD40CL ANKRD60 APELA AQP1 ARHGEF1 ARMC7 ATG5 ATOH7 ATRIP BAG1 BARD1 BCLAF1 BEAN1 BRIP1 C17orf58 C19orf85 C1QTNF3 CA12 CACNG5 CADPS2 CALCA CAPS2 CARD6 CAST CAV2 CBLIF CCDC148 CCL22 CCL8 CCNB1 CCR8 CCT7 CD300LG CD36 CDKN2B CELF6 CELSR2 CENPU CHST1 CIMIP6 CLDN15 CLEC1A CLRN1 CMTR1 CNNM2 COA7 COL4A5 COMMD3 COXFA4L2 CPE CPZ CRAT CRB3 CRLS1 CRYGA CSMD1 CSPG5 CXCL14 CXCL6 CXCR1 CYBB CYP11B1 DAOA DDAH2 DEFB119 DEFB124 DGAT1 DHX32 DIAPH3 DIP2A DLL3 DMAP1 DNAJC17 DNAJC5B DOCK3 DRAM2 DRGX DSE DUSP14 DVL3 DYSF EAF2 ELANE ELK1 ELOVL3 ENPP5 EOLA2 EPN1 ERC2 ERCC4 ETV3L EXO5 F10 FAM120AOS FAM177B FARSA FBXL15 FBXO11 FCER2 FCGR1A FCGR3B FGF1 FNDC5 FXYD6 GABRA3 GABRB2 GADD45G GAP43 GBGT1 GBX2 GCSAML GFI1B GJB1 GJD3 GLUD1 GMEB2 GNAS GNG4 GNGT2 GOLGA8N GPR15LG GPRASP3 GPRIN2 GREP1 GRID1 GRIK3 H2AX H4C6 H4C8 HAPLN2 HBEGF HDAC4 HELB HELZ2 HES5 HIBCH HJURP HNRNPU HTR7 HTRA2 HYAL2 IFI6 IFNA6 IFT43 IFT52 IGBP1 IGF1 IL13 IL1R2 ILDR1 INF2 INO80D INSL4 IQCE IQGAP3 IRF2BP1 IRS2 IVNS1ABP JADE1 KBTBD4 KCNH4 KCNJ10 KCNJ11 KCNJ8 KCNN2 KIAA0586 KIAA2013 KIF18B KIF27 KIF2B KLHL2 KLHL6 KLHL7 KLK2 KLK8 KMT5B KRT38 KRT6B KRTAP10-10 KRTAP10-2 KRTAP10-5 KRTAP4-12 KRTAP4-5 KRTAP5-10 KRTAP5-11 KRTAP5-5 KYAT1 LARP1B LCMT1 LCN9 LELP1 LIPI LKAAEAR1 LOC102723451 LONRF1 LRFN4 LTA4H LTAP1 MACROH2A1 MARCKSL1 MATCAP1 MEIG1 MIF MMP9 MOXD1 MRPL43 MS4A4E MT3 MTARC1 MTFP1 MTHFR MUC4 MUTYH MX2 MYOD1 NAT16 NBPF6 NCR3 NDUFA3 NEK2 NFE2L2 NFILZ NPTXR NRP1 NUDCD3 OR13G1 OR1M1 OR51E1 OR5H1 OR7G2 OTX1 PAK6 PALM2AKAP2 PAPOLB PCARE PCDHA10 PCDHB2 PCSK4 PDE10A PDE8B PIWIL4 PLA2G2D PLA2G4D PLCH2 PLK5 PLPPR3 PLXDC1 PNLIPRP3 POFUT1 POLR1G POLR2A PPP1R2B PPP4C PPY PRDX1 PRG2 PRKRA PROKR1 PRR11 PRR36 PRRG4 PSKH2 PSME2 PXDN PXMP4 RAB27A RAB5IF RAD1 RASAL2 RAVER1 RBBP4 RBM3 RBMS2 REG3A RFFL RIPPLY1 RMI1 RNASE6 RNF135 ROM1 RPL10L RPL11 RPL17 RPL23 RPL3L RPUSD4 RRAD RSAD2 RSPH6A RSPO4 RTN4RL1 RXYLT1 SAMD12 SATB2 SAXO2 SBK2 SCARB1 SCARF1 SCD SCLY SEMA3B SEPTIN12 SEPTIN2 SEPTIN6 SERP2 SERPINB10 SET SH2D4B SHANK3 SHLD1 SIGLEC14 SIM1 SIPA1L2 SIX1 SLC14A2 SLC22A5 SLC25A18 SLC25A23 SLC32A1 SLC33A1 SLC35F3 SLC39A8 SLC4A2 SLC6A2 SLC7A7 SLCO4C1 SMIM36 SOX12 SP140 SPAG17 SPATA4 SPDYA SPON2 SPRN SPRY3 SRPX2 SRSF7 ST18 ST3GAL5 STAT2 STEAP4 STRN4 STX1A STXBP5 TARS1 TAS2R41 TBC1D17 TBC1D22B TBC1D7 TCAF2 TCF12 TCN2 TEX101 THBD TIMP4 TINCR TMEM106A TMEM114 TMEM140 TMEM143 TMEM236 TMEM238L TMOD3 TNFAIP6 TNNC2 TOMM40 TPP1 TRIM25 TRIM5 TRIM6 TROAP TRPC3 TSLIG3A TSLIG3B TSPAN7 TTLL9 TYMS UGT1A9 UMOD UQCC3 USH2A USP44 USP49 VCAN VEZF1 VOPP1 VPS41 WFDC2 XKR9 XRCC4 ZBED5 ZBTB1 ZCWPW1 ZDHHC9 ZFP37 ZFP69 ZNF251 ZNF275 ZNF277 ZNF28 ZNF384 ZNF462 ZNF618 ZNF662 ZNF671 ZNF695 ZNF7 ZNF710 ZNF717 ZNF728 ZNG1B ZSCAN18

Column: mmc2.xlsx-Sheet2-common
Caption: Supplementary Table 1. Gene symbols
Genes (135): ACSS2 APELA ARHGEF1 ARMC7 ATG5 ATOH7 BEAN1 C19orf85 CA12 CALCA CBLIF CCDC148 CCL8 CCT7 CD300LG CELF6 CLDN15 CLEC1A CNNM2 COXFA4L2 CPZ CRAT CRLS1 CXCL14 CXCL6 DEFB119 DEFB124 DGAT1 DMAP1 DRGX DUSP14 EAF2 ELOVL3 EOLA2 EPN1 F10 FAM177B FBXO11 FGF1 GABRB2 GADD45G GBGT1 GCSAML GLUD1 GOLGA8N GPRIN2 GRID1 HAPLN2 HTRA2 IFT52 IGBP1 IGF1 IL13 ILDR1 IVNS1ABP KCNJ10 KCNJ8 KIF18B KLHL6 KLHL7 KLK8 KRT38 KRTAP10-10 KRTAP4-12 KRTAP4-5 LARP1B LCN9 LKAAEAR1 LRFN4 MACROH2A1 MARCKSL1 MATCAP1 MEIG1 MIF MMP9 MT3 MTARC1 MTFP1 NAT16 NBPF6 NDUFA3 NEK2 NFILZ OR51E1 OR5H1 PAK6 PALM2AKAP2 PPY PRDX1 PRKRA PRR11 PXMP4 RAB5IF RASAL2 RBMS2 RMI1 RPUSD4 RSAD2 RSPH6A RSPO4 RTN4RL1 SATB2 SEMA3B SEPTIN12 SET SIPA1L2 SLC32A1 SLC33A1 SLC4A2 SLC7A7 SOX12 SPON2 SPRN SPRY3 SRSF7 STEAP4 STRN4 TARS1 TBC1D17 TBC1D7 TEX101 TMEM114 TMEM236 TNFAIP6 TOMM40 TRIM6 TRPC3 TSLIG3B TSPAN7 UMOD UQCC3 VOPP1 VPS41 XKR9 ZNF275

Column: mmc2.xlsx-Sheet2-sev_log3
Caption: Supplementary Table 1. Gene symbols
Genes (424): ABCA1 ABCB7 ACAP2 ACD ACSBG1 ACSS2 ADAMTS6 AFF4 ALDH18A1 ALOX5AP AMPH ANKRD13A ANKRD40CL ANKRD60 APELA AQP1 AQP7 AQP9 ARG1 ARHGEF1 ARMC7 ASAP1 ASB11 ASPRV1 ATG5 ATOH7 B4GALNT3 BAG1 BCL2A1 BCL6 BEAN1 BMP7 BTBD19 BTBD9 BTN3A1 C17orf58 C19orf85 C1QTNF3 CA12 CA4 CACNG5 CALCA CAMSAP2 CARD6 CBLIF CCDC148 CCKBR CCL22 CCL8 CCT7 CD164 CD300LG CD7 CDH22 CDK14 CDKN2B CDX2 CELF6 CEP170 CEP19 CERKL CFAP54 CFAP58 CHRNA6 CHST1 CIMIP6 CLDN15 CLEC1A CLRN1 CNNM2 CNTNAP3 CNTNAP5 COA7 COL4A5 COMMD3 COXFA4L2 CPE CPNE5 CPZ CR1 CRAT CRB3 CREB3L2 CREB5 CRLS1 CSMD1 CXCL14 CXCL6 CXCR1 CXCR2 CXXC1 CYP11B1 CYP8B1 DAOA DAPK2 DEFA5 DEFB119 DEFB124 DGAT1 DHPS DHX32 DLGAP2 DLL3 DLL4 DMAP1 DNAJC17 DRD1 DRGX DUSP14 DYSF EAF2 EDN1 ELANE ELK1 ELMO2 ELOVL3 ELP6 ENTREP3 EOLA2 EPCAM EPN1 EPPK1 ERCC4 ETV3L EXO5 EXT1 F10 FAM170B FAM177B FARSA FBXO11 FCGR3A FFAR2 FGF1 FIS1 FKBP5 FPR2 FXYD6 GABRB2 GADD45G GALNT17 GALNTL6 GBGT1 GCNT2 GCSAML GJB1 GLUD1 GMEB2 GNAI3 GOLGA8N GPM6A GPR15 GPRIN2 GRAPL GRID1 GRM1 HAL HAPLN2 HDAC4 HORMAD1 HSD17B14 HTR7 HTRA2 HYAL2 IDH3A IFNB1 IFT43 IFT52 IGBP1 IGF1 IL13 IL1R2 ILDR1 INHBB INO80D INSL4 IPMK IQCE IQGAP3 IRS2 ISL2 ITGA9 IVNS1ABP IZUMO2 JADE1 JAM3 KBTBD6 KBTBD7 KCNH4 KCNJ10 KCNJ15 KCNJ2 KCNJ8 KCNK5 KDM4A KIAA0825 KIAA2012 KIF18B KIF27 KLHL6 KLHL7 KLK1 KLK6 KLK8 KMT5B KRT2 KRT38 KRT6B KRTAP10-10 KRTAP10-5 KRTAP4-11 KRTAP4-12 KRTAP4-5 KRTAP5-10 LARP1B LCE5A LCN9 LELP1 LIMK2 LIN7A LKAAEAR1 LONRF1 LRFN4 LTA4H MACROH2A1 MANSC1 MAOA MARCKSL1 MATCAP1 MAU2 MBD3L1 MBD6 MED21 MEIG1 MIF MMP25 MMP9 MOXD1 MRPL43 MT3 MTARC1 MTFP1 MUC4 MYOD1 N4BP2L2 NABP1 NAPEPLD NAT16 NBPF6 NBPF9 NDUFA3 NEK2 NFE2L2 NFILZ NOMO2 NPTXR NSG2 ODF2L OLAH OLFM4 OOSP3 OPRM1 OR1M1 OR4D10 OR51E1 OR51I2 OR5H1 OR6C75 ORM1 PAK6 PALM2AKAP2 PCLO PCSK4 PGP PGPEP1 PIWIL4 PJVK PLA2G4D PLAU PLCH2 PLIN5 PLXNA2 PLXNC1 POFUT1 PPP1R3B PPP1R7 PPP4C PPY PRDM5 PRDX1 PRKRA PROKR1 PRPF40B PRR11 PRRG4 PTGS2 PXMP4 RAB27A RAB5IF RABGEF1 RAD1 RALGAPA2 RASAL2 RASSF2 RBM5 RBMS2 RELL1 RFFL RGSL1 RIT2 RMI1 RNASE6 RNF122 RNF149 ROM1 RPL10A RPL10L RPL11 RPUSD4 RRAD RRAGD RSAD2 RSPH6A RSPO4 RTN4RL1 S100P SATB2 SAXO2 SDCCAG8 SEMA3B SEPTIN12 SEPTIN2 SEPTIN6 SERPINB10 SET SHLD1 SIGLEC14 SIM1 SIPA1L2 SLC16A3 SLC25A26 SLC26A4 SLC28A3 SLC32A1 SLC33A1 SLC4A2 SLC7A7 SLC8A1 SLPI SMIM5 SOD2 SOFU1 SOX12 SPINK8 SPON2 SPP1 SPRN SPRR2E SPRY3 SRSF7 SSMEM1 STEAP4 STRN4 STXBP5 SYN2 SYT17 TAFA2 TARS1 TAS2R41 TBC1D13 TBC1D17 TBC1D7 TCAF2 TCF4 TCF7L2 TECPR2 TEX101 TEX9 THBD TIMP4 TINAGL1 TINCR TLR1 TLR6 TMEM114 TMEM140 TMEM169 TMEM221 TMEM236 TMEM238L TMEM252 TNFAIP6 TNFRSF10C TNFRSF25 TOMM40 TPP1 TPST1 TRIM6 TROAP TRPC3 TSLIG3B TSPAN7 TTLL9 TUBB3 TULP2 UBFD1 UBXN2B UMOD UQCC3 USH2A VNN1 VOPP1 VPS41 VSIG4 VSIG8 XKR9 ZBTB1 ZBTB14 ZCWPW1 ZDHHC9 ZNF248 ZNF275 ZNF608 ZSCAN12

Column: mmc2.xlsx-Sheet2-mil_log3
Caption: Supplementary Table 1. Gene symbols
Genes (215): ACBD4 ACSS2 ADAMTS16 AIF1L APELA APOBEC3B ARHGEF1 ARMC7 ATG5 ATOH7 BEAN1 BRIP1 C19orf85 C1QTNF9 C3orf80 CA12 CALCA CBLIF CCDC148 CCL8 CCNB1 CCT7 CD300LG CELF6 CLDN15 CLEC1A CNNM2 COXFA4L2 CPZ CRAT CRLS1 CXCL14 CXCL6 DEFB119 DEFB124 DGAT1 DMAP1 DRGX DSE DUSP14 DUSP18 EAF2 ELOVL3 EOLA2 EPN1 F10 FAM177B FBXL15 FBXO11 FCGR1A FGF1 FNDC5 GABRB2 GADD45G GBGT1 GCSAML GJD3 GLUD1 GNAS GNG4 GOLGA8N GOLPH3 GPRIN2 GRID1 H4C2 HAPLN2 HDGFL1 HELB HES5 HIBCH HNRNPU HTRA2 IFI44L IFT52 IGBP1 IGF1 IL13 ILDR1 INHBE INS-IGF2 IRF2BP1 IVNS1ABP KCNJ10 KCNJ8 KIF18B KIR2DL1 KLHL6 KLHL7 KLK8 KRT38 KRTAP10-10 KRTAP29-1 KRTAP4-12 KRTAP4-5 KRTAP5-11 KRTAP5-5 KYAT1 LARP1B LCN9 LKAAEAR1 LMF1 LOC102723451 LRFN4 MACROH2A1 MARCKSL1 MATCAP1 MEIG1 MIF MMP9 MT3 MTARC1 MTFP1 MUTYH NAT16 NBPF6 NDUFA3 NEK2 NFILZ OR2M7 OR51E1 OR5H1 OR9K2 PAK6 PALM2AKAP2 PANK1 PCARE PCDHB2 PLA2G2D PPP1R12A PPP1R36 PPY PRDX1 PRKRA PRPF40A PRR11 PSMF1 PXMP4 RAB5IF RASAL2 RAVER1 RBBP4 RBMS2 RBPMS RD3L RMI1 RNF135 RPL17 RPL23 RPL3L RPUSD4 RSAD2 RSPH6A RSPO4 RTN4RL1 RXYLT1 SAMD9L SATB2 SCARB1 SEMA3B SEPTIN12 SET SIPA1L2 SLC25A23 SLC32A1 SLC33A1 SLC37A1 SLC38A6 SLC4A2 SLC6A2 SLC7A7 SMTN SOX12 SP140 SPDYA SPON2 SPRN SPRY3 SRSF7 ST18 STEAP4 STRN4 STX1A TARS1 TBC1D17 TBC1D7 TBCD TCN2 TEX101 TLR8 TMEM114 TMEM143 TMEM236 TNFAIP6 TNNC2 TOMM40 TRH TRIM5 TRIM6 TRPC3 TSLIG3B TSPAN7 TYW1 UMOD UQCC3 USP18 VOPP1 VPS41 VSIG10L2 XKR9 ZFP37 ZNF251 ZNF275 ZNF28 ZNF462 ZNF706

Column: mmc2.xlsx-Sheet2-common_1
Caption: Supplementary Table 1. Gene symbols
Genes (77): ADAT1 ADORA3 AKAP3 APEX2 AQR ARAF ATF3 ATG12 CACFD1 CCDC71 CCL3 CCL4 CD44 COL14A1 CPA3 CPA4 CTSZ CYP2J2 DDX54 DENND6B DLX1 DUSP9 EPHB6 FST GCNT3 GNLY GPR78 GTPBP6 GUK1 HAGHL HBB HBD HLA-DOA HLA-DRA HNRNPUL2 HSF2 IL1B LAIR2 LCN15 LEPROTL1 LGALS2 LGALS3 LNX1 MARK2 MICALL1 MZT2A NAA80 NDUFV1 NPIPB11 NRG1 OR4S2 PBX2 PLK3 RAB3GAP1 RAC1 RAMP1 RHPN1 RNASE1 RPL10A RPL18A RPL41 RPS17 RPS2 SDR39U1 SLC2A7 SLC4A4 SLC4A5 SNRPB THAP3 TKFC TMEM74B TOX2 TRIO UCK1 WDR19 ZNF627 ZNF783

Column: mmc2.xlsx-Sheet2-sev_log-3
Caption: Supplementary Table 1. Gene symbols
Genes (464): AARSD1 ABHD14A ABHD14B ABI3 ACOD1 ADA ADAT1 ADGRA1 ADGRL1 ADORA3 AGPAT3 AIRE AKAP3 AKT3 ANAPC11 ANKRD39 ANKRD46 APBA2 APEX2 APOC2 AQR ARAF ARL4C ART1 ASF1A ASIP ATF3 ATF4 ATF7 ATG12 ATIC ATP13A2 ATP5MF-PTCD1 ATP5PO ATP6V1F ATP6V1H B3GALNT1 B4GALNT2 B4GALT7 BABAM1 BACH2 BANF2 BTC C10orf143 C12orf57 C15orf61 C1orf21 C1orf35 CACFD1 CACNG7 CAD CCDC120 CCDC159 CCDC180 CCDC190 CCDC71 CCDC83 CCDC88C CCL3 CCL4 CCL5 CCR7 CD1C CD207 CD247 CD37 CD3D CD44 CD52 CD69 CDR2 CEBPZOS CEP78 CFD CHD6 CHN1 CLDN12 CLPB CNTN3 COL14A1 COLQ COPZ2 COX8A CPA3 CPA4 CPLX4 CRY1 CS CTSF CTSW CTSZ CUZD1 CXCR3 CXCR5 CYB561A3 CYP2J2 DCST2 DDX47 DDX54 DEDD2 DEFB118 DENND6B DFFB DHRS3 DLX1 DMAP1 DPP4 DUS1L DUS3L DUSP9 DYNLL2 EDF1 EEF2 EIF2A EIF2D EIF2S1 EIF3G EIF4B EIF4G1 EMC9 ENOSF1 ENTREP2 EPB41L5 EPHB6 EPM2A ERAL1 ETS1 EVL EXOC3 FAM24B FAM50A FCMR FGD1 FGFBP2 FGGY FHOD1 FNBP1 FNBP4 FOLR2 FRMPD4 FST FUT9 GALNT12 GCNT1 GCNT3 GIMAP5 GIMAP7 GLUD1 GNLY GNRH2 GOT2 GPR153 GPR174 GPR78 GRAP GRID1 GTPBP6 GUCA2B GUK1 GZMA GZMH GZMK H2AC1 HAGHL HAVCR2 HBA2 HBB HBD HECTD3 HERC1 HINT1 HLA-DMA HLA-DMB HLA-DOA HLA-DPA1 HLA-DPB1 HLA-DQB1 HLA-DQB2 HLA-DRA HNRNPA1 HNRNPUL2 HSF2 HSF4 IAH1 ICAM2 IDH3B IDI1 IFNG IL1B ILF3 IMMP2L INPP4A INSYN2B INTS10 IPO9 ITGB5 ITK ITM2A IZUMO4 JMJD7-PLA2G4B JMJD8 KHK KLK11 KLK14 KLK4 KLRF1 KNG1 KRT72 KRT73 KYAT3 LAG3 LAIR1 LAIR2 LAMA1 LAX1 LCE1A LCN15 LCN6 LEPROTL1 LGALS2 LGALS3 LIN7B LMF2 LNX1 LPAR1 LPXN LRATD2 LRG1 LRRC61 LSM7 LYZ MAD2L1BP MAGEA10 MAGEC2 MAGEE1 MAGIX MAGT1 MAL MAP3K11 MARK2 MAVS MCUB METTL17 MICALL1 MLST8 MOV10L1 MPIG6B MRAS MRPL13 MRPL41 MRPL54 MRPS15 MRPS28 MRPS35 MRTFA MT2A MTMR2 MVD MYL5 MYO1G MZT2A NAA80 NAAA NAPSA NDUFA7 NDUFB9 NDUFS8 NDUFV1 NEURL1B NKG7 NME3 NMRAL1 NPIPB11 NPIPB2 NPIPB3 NPLOC4 NPRL3 NR1D2 NR2C1 NRG1 NUCKS1 NUDT8 OR4S2 OR51T1 OR52B2 OR56A1 P4HTM PABPC4 PAPSS2 PAQR7 PARD3 PBX2 PCGF2 PCK2 PDE4A PEG3 PHF21B PLCB1 PLCG1 PLEKHF1 PLIN2 PLK3 POPDC2 PPP1CA PPP3CC PPT2 PRODH PRODH2 PRR16 PSMC2 PTGDS PTMA PTPMT1 PTPRS PYCR2 PYHIN1 RAB3GAP1 RAB4A RABL2B RAC1 RADX RAMP1 RARRES2 RASAL3 RASGRP1 RASSF7 RCHY1 RECK RELA RGMB RGS10 RHPN1 RNASE1 RNF138 RNF26 RPAP1 RPL10A RPL13 RPL13A RPL18A RPL22 RPL26 RPL28 RPL35 RPL35A RPL41 RPL5 RPL7A RPS16 RPS17 RPS18 RPS2 RPS21 RPS27 RPS3 RPSA RPUSD3 RSL1D1 RTL8A RWDD1 S100B SALL2 SAMD3 SAP25 SARS1 SARS2 SCNN1D SCRN3 SDHA SDR39U1 SEC14L3 SEPTIN1 SFI1 SFPQ SFXN3 SH2D4A SH3GL2 SIPA1L1 SKAP1 SLC12A8 SLC16A11 SLC18B1 SLC20A1 SLC25A1 SLC25A38 SLC2A7 SLC39A4 SLC41A3 SLC4A4 SLC4A5 SLC5A6 SLC6A13 SLC7A2 SLC9A5 SMDT1 SMPD1 SMPD3 SMYD2 SNCA SNRNP200 SNRPB SOD1 SPIRE2 SPOCK2 SPPL2C SPTLC3 SRD5A3 SSRP1 STARD7 STPG4 SYNRG TAB1 TAP2 TARBP1 TBC1D30 TCEA3 TENM2 TGS1 THAP3 TIRAP TKFC TMCC2 TMEM106B TMEM237 TMEM263 TMEM74B TNKS2 TOR1AIP1 TOX2 TRABD2A TRIM3 TRIM55 TRIO TSEN54 TXNDC2 UBASH3A UBE2Q1 UBR7 UCK1 UPF3A UQCRC2 USH1C WDR19 WNT10B YY1 ZAP70 ZC3H12D ZDHHC18 ZDHHC4 ZDHHC8 ZFYVE28 ZNF154 ZNF215 ZNF256 ZNF341 ZNF410 ZNF418 ZNF428 ZNF436 ZNF551 ZNF627 ZNF783 ZNF81 ZNRF1

Column: mmc2.xlsx-Sheet2-mil_log-3
Caption: Supplementary Table 1. Gene symbols
Genes (111): ADAT1 ADORA3 AIFM3 AKAP3 APEX2 AQR ARAF ATF3 ATG12 ATP6V0B BAG1 CACFD1 CATSPER1 CCDC71 CCL3 CCL4 CCL4L1 CCL4L2 CD44 CD70 CIMIP4 CNNM3 COL14A1 CPA3 CPA4 CTSZ CXCL2 CXCR4 CYP2J2 CYRIA DDX54 DENND6B DEXI DLX1 DLX4 DTNA DUSP9 DUT EPHB6 EXOSC2 FST FXR2 GCNT3 GNLY GNRH1 GPR78 GSK3B GTPBP6 GUK1 HAGHL HBB HBD HLA-DOA HLA-DRA HNRNPUL2 HSF2 IGFBP7 IL16 IL1A IL1B KLF8 LAIR2 LCN15 LEPROTL1 LGALS2 LGALS3 LNX1 MANF MARK2 MICALL1 MIDN MZT2A NAA80 NDUFV1 NEU3 NPIPB11 NRG1 OR4S2 PBX2 PLEKHA2 PLK3 RAB3GAP1 RAC1 RAMP1 RBM4B RHPN1 RNASE1 RPL10A RPL18A RPL41 RPS17 RPS2 SDR39U1 SLC10A1 SLC2A7 SLC4A4 SLC4A5 SNRPB TCIRG1 THAP3 TKFC TKTL1 TMEM74B TMUB2 TOX2 TRIM54 TRIO UCK1 WDR19 ZNF627 ZNF783

Column: mmc2.xlsx-Sheet3-common
Caption: Supplementary Table 1. Gene symbols
Genes (43): ARHGEF1 ATG5 CERKL CLEC1A CNNM2 DGAT1 EPN1 FAM177B GABRB2 GCSAML GLUD1 GRID1 HAPLN2 IFT52 IGBP1 IGF1 KCNJ8 KLK8 KRTAP4-12 LARP1B MACROH2A1 MARCKSL1 MATCAP1 MEIG1 OR51E1 PAK6 PRR11 RBMS2 RSPH6A SEMA3B SLC33A1 SLC4A2 SLC7A7 SPON2 SPRN SPRY3 TEX101 TRIM6 TSPAN7 UMOD VPS41 XKR9 ZNF275

Column: mmc2.xlsx-Sheet3-sevlog-4
Caption: Supplementary Table 1. Gene symbols
Genes (157): ACD ACSS2 AMPH ANKRD60 AQP7 AQP9 ARG1 ARHGEF1 ARMC7 ATG5 ATOH7 BAG1 BMP7 BTN3A1 C19orf85 CA4 CACNG5 CCL8 CERKL CLDN15 CLEC1A CNNM2 CNTNAP5 CREB3L2 CRLS1 CXCL14 CXCR1 CXXC1 DAOA DGAT1 DHX32 DRD1 DYSF ELMO2 ELOVL3 EPCAM EPN1 EPPK1 FAM170B FAM177B FGF1 FIS1 GABRB2 GADD45G GCSAML GLUD1 GPRIN2 GRID1 GRM1 HAPLN2 IFT43 IFT52 IGBP1 IGF1 IL13 IL1R2 INHBB INSL4 IRS2 IVNS1ABP KBTBD7 KCNJ10 KCNJ15 KCNJ8 KIAA0825 KIF18B KIF27 KLHL6 KLHL7 KLK8 KRT2 KRTAP4-12 KRTAP5-10 LARP1B LIN7A LRFN4 MACROH2A1 MANSC1 MARCKSL1 MATCAP1 MEIG1 MMP9 MTARC1 MYOD1 NABP1 NDUFA3 NEK2 NFE2L2 NFILZ NOMO2 NPTXR OLAH OR51E1 PAK6 PALM2AKAP2 PGP PGPEP1 PIWIL4 PLCH2 PLXNC1 PROKR1 PRR11 PRRG4 RBM5 RBMS2 RMI1 RRAD RSPH6A RTN4RL1 SAXO2 SEMA3B SEPTIN2 SEPTIN6 SET SHLD1 SIGLEC14 SIM1 SIPA1L2 SLC32A1 SLC33A1 SLC4A2 SLC7A7 SLPI SOFU1 SPON2 SPP1 SPRN SPRY3 SRSF7 SSMEM1 STEAP4 STRN4 STXBP5 SYN2 TCAF2 TEX101 TIMP4 TINAGL1 TLR1 TMEM114 TMEM252 TNFAIP6 TNFRSF10C TPP1 TRIM6 TSPAN7 TTLL9 UBFD1 UMOD UQCC3 VNN1 VPS41 XKR9 ZBTB14 ZNF248 ZNF275 ZNF608

Column: mmc2.xlsx-Sheet3-mild_log-4
Caption: Supplementary Table 1. Gene symbols
Genes (86): ADAMTS16 ARHGEF1 ATG5 BEAN1 BRIP1 CERKL CLEC1A CNNM2 COXFA4L2 CPZ CRAT DGAT1 DRGX DUSP18 EPN1 F10 FAM177B GABRB2 GCSAML GJD3 GLUD1 GPKOW GRID1 HAPLN2 HELB HES5 HNRNPU HRNR HTRA2 IFT52 IGBP1 IGF1 ILDR1 INS-IGF2 KCNJ8 KIR2DL1 KLK8 KRTAP4-12 KYAT1 LARP1B LKAAEAR1 MACROH2A1 MARCKSL1 MATCAP1 MEIG1 NBPF6 OR51E1 PAK6 PANK1 PPP1R12A PPP1R36 PRDX1 PRR11 PXMP4 RASAL2 RBMS2 RD3L RSAD2 RSPH6A RSPO4 S100A16 SEMA3B SEPTIN12 SGPP2 SLC25A23 SLC33A1 SLC4A2 SLC6A2 SLC7A7 SP140 SPON2 SPP2 SPRN SPRY3 ST18 TEX101 TMEM143 TOMM40 TRIM5 TRIM6 TSPAN7 UMOD VPS41 XKR9 ZFP37 ZNF275

Column: mmc2.xlsx-Sheet3-common_1
Caption: Supplementary Table 1. Gene symbols
Genes (8): ADAT1 ADORA3 APEX2 DUSP9 FST HBD RPL18A TOX2

Column: mmc2.xlsx-Sheet3-severlog4
Caption: Supplementary Table 1. Gene symbols
Genes (102): ABHD14B ADAT1 ADORA3 AKAP3 APEX2 APOC2 ARAF ATP13A2 B3GALNT1 C12orf57 C15orf61 C1orf21 CCDC71 CCDC83 CD3D CD52 CEBPZOS CNTN3 COL14A1 COPZ2 CPA3 CPA4 CYP2J2 DDX54 DENND6B DLX1 DUS3L DUSP9 EPM2A EVL EXOC3 FAM24B FGFBP2 FGGY FST GNLY GPR78 GZMH HBD HLA-DMB HLA-DOA HLA-DPA1 HLA-DRA KLK14 KNG1 LAG3 LAIR2 LAMA1 LCN15 LGALS2 LGALS3 LNX1 MAGT1 MARK2 MICALL1 MOV10L1 MZT2A NAA80 NAAA NDUFS8 NKG7 NPIPB2 OR51T1 PABPC4 PAPSS2 PCGF2 PLK3 PPT2 PTGDS PTPRS PYHIN1 RCHY1 RPL10A RPL18A RPS17 RPS18 RPS3 SAP25 SDR39U1 SKAP1 SLC12A8 SLC18B1 SLC9A5 SNRPB TBC1D30 TKFC TMCC2 TMEM74B TOX2 TRABD2A TRIM55 UCK1 UPF3A WDR19 ZAP70 ZFYVE28 ZNF215 ZNF428 ZNF436 ZNF627 ZNF783 ZNRF1

Column: mmc2.xlsx-Sheet3-mild_log4
Caption: Supplementary Table 1. Gene symbols
Genes (20): ADAT1 ADORA3 APEX2 CCL3 CCL4 CCL4L1 CCL4L2 DEXI DUSP9 FST GUK1 HBD HNRNPUL2 IL1A IL1B PBX2 RPL18A SLC4A4 SLC4A5 TOX2
